Paper: PMC11770939
Gene lists read by software from the paper's tables and supplementary files (Rummagene). Names were converted to human gene symbols, whatever the organism studied; row order is not kept.

Column: 13046_2025_3296_MOESM2_ESM.xlsx-Supplementary_Table_S5-Unnamed_3
Genes (128): ADM, ANGPT1, ANGPT2, ANGPTL2, ANGPTL4, ANGPTL7, ANXA1, APLN, AREG, BAG6, BDNF, BMP2, BMP4, BMP5, BMP6, BMP8A, BMP8B, BTLA, C3, CALCB, CCL14, CCL2, CCL20, CCL28, CCL3, CCL3L1, CCL4, CCL5, CCL8, CD40LG, CSF1, CSF2, CTSG, CX3CL1, CXCL1, CXCL10, CXCL12, CXCL13, CXCL16, CXCL2, CXCL3, CXCL8, EDN1, EREG, FASLG, FGF1, FGF18, FGF2, FGF20, FGF7, FLT3LG, GAS6, GDF11, GDF15, GDF7, GH1, GRN, GZMA, HBEGF, HGF, IFNG, IGF1, IL10, IL16, IL18, IL1A, IL1B, IL34, IL6, INHBA, INHBB, KITLG, LGALS9, LIF, LTA, MDK, MIF, NAMPT, NGF, NRG1, NTF3, OSM, PDGFA, PDGFB, PDGFC, PDGFD, PGF, POMC, POSTN, PRL, PROS1, PTH, PTN, RARRES2, RETN, SAA1, SEMA3A, SEMA3B, SEMA3C, SEMA3D, SEMA3F, SEMA3G, SPP1, SST, TGFA, TGFB1, TGFB2, TGFB3, TNF, TNFSF10, TNFSF12, TNFSF13, TNFSF13B, TNFSF14, TNFSF15, TNFSF18, TNFSF4, VEGFA, VEGFB, VEGFC, WNT10A, WNT2B, WNT4, WNT5A, WNT5B, WNT6, XCL1, XCL2

Column: 13046_2025_3296_MOESM2_ESM.xlsx-Supplementary_Table_S5-Unnamed_4
Genes (99): ACKR1, ACKR3, APLNR, AXL, C3AR1, CALCRL, CAP1, CCR1, CCR10, CCR2, CCR4, CCR5, CCR6, CD4, CD44, CDH11, CDH5, CMKLR1, CSF1R, CX3CR1, CXCR1, CXCR2, CXCR3, CXCR4, CXCR5, CXCR6, EDNRA, EDNRB, EGFR, ERBB3, F2R, F2RL3, FAS, FGFR1, FGFR3, FGFR4, FLT1, FLT3, FLT4, FPR1, FPR2, FZD1, FZD10, FZD2, FZD3, FZD4, FZD5, FZD6, FZD7, FZD8, GHR, HAVCR2, IGF1R, IL1R2, INSR, KDR, KIT, LILRB3, LRP1, LTBR, MCAM, MERTK, MET, NCR3, NGFR, NTRK1, NTRK2, NUCLEOLIN, OPRL1, PARD3, PDGFRA, PDGFRB, PLXND1, PRLR, PTH1R, PTPRC, PTPRZ1, SDC1, SDC2, SDC3, SDC4, SORT1, SSTR1, SSTR2, TEK, TGFBR2, TLR4, TNFRSF10A, TNFRSF12A, TNFRSF13B, TNFRSF13C, TNFRSF14, TNFRSF17, TNFRSF18, TNFRSF1A, TNFRSF1B, TNFRSF25, TNFRSF4, XCR1

Column: 13046_2025_3296_MOESM2_ESM.xlsx-Supplementary_Table_S5-Unnamed_9
Genes (37): BTLA, CALCR, CD40, CRYGC, EGF, FASLG, FLT3, GRN, HGF, IGF1, IL10, IL16, IL1A, IL4, IL6, KIT, LIFR, LTA, MIF, NAMPT, NGF, OSM, PRL, PROS1, PTH, PTN, RNASE2, SPP1, TNF, TNFRSF4, TNFSF10, TNFSF12, TNFSF13B, TNFSF14, TNFSF15, TNFSF18, VEGFA
